Paper: PMC13376752
Gene lists read by software from the paper's tables and supplementary files (Rummagene). Names were converted to human gene symbols, whatever the organism studied; row order is not kept.

Column: 41467_2026_72927_MOESM13_ESM.xlsx-Fig7-Fig_7A
Genes (94): ATP6V1B1, NDUFA10, COX6B1, ATP5ME, ATP6V1G2, NDUFB10, ATP5F1A, MT-ND1, ATP5F1D, NDUFS3, NDUFC1, UQCRC1, NDUFB1, TCIRG1, COXFA4, UQCRQ, COX6C, ATP5F1B, COX4I1, ATP5F1E, NDUFA2, COX7A2L, NDUFA6, ATP6AP1, NDUFS2, NDUFV1, COX5B, SDHA, MT-ATP8, UQCRH, NDUFB5, COXFA4L2, COX5A, NDUFA11, NDUFV2, CYC1, NDUFB9, ATP5MG, ATP6V1F, ATP6V1C1, ATP6V1A, UQCRC2, COX7C, UQCR10, NDUFS7, NDUFS5, NDUFS8, NDUFB8, COX7A2, ATP6V1B2, ATP5PO, COX6A1, ATP6V0A4, ATP6V1E1, ATP6V1C2, ATP6V1H, NDUFC2, NDUFB4, ATP6V1G1, NDUFA3, MT-CO2, NDUFS6, NDUFA9, NDUFB7, UQCRFS1, ATP6V0A2, NDUFS1, ATP6V0A1, ATP12A, COX17, ATP5PF, ATP6V1D, ATP5PB, MT-CO1, COX11, NDUFV3, ATP6V0D1, NDUFAB1, NDUFA7, NDUFA8, COX7A1, COX7B, NDUFB6, ATP5F1C, COX8A, NDUFB3, SDHB, COX15, NDUFS4, NDUFA5, ATP5PD, MT-ND5, UQCR11, UQCRB

Column: 41467_2026_72927_MOESM13_ESM.xlsx-Fig7-Fig_7B
Genes (76): NDUFV2, ATP6V1H, COX6A1, NDUFA8, UQCRH, COXFA4, COX5A, NDUFA3, TCIRG1, NDUFS3, NDUFC1, ATP6V0D1, ADSL, NDUFB10, NDUFA10, NDUFB3, PAICS, ATP6V0A2, CYC1, NDUFAB1, NDUFB4, NDUFS6, COX15, DHODH, NDUFS1, NDUFA2, COX7A2L, NDUFS2, NDUFB1, ATP6V1C1, GART, ATP6V1A, NDUFA11, PPAT, ASNS, SDHB, ATP6V1D, UQCRC2, GOT2, NDUFB6, NDUFV1, NDUFS8, NDUFA9, SDHC, NDUFA7, NDUFB5, NDUFS5, SDHA, UQCR10, ATP6V1F, CAD, NDUFB9, NDUFS7, UQCRB, UQCRC1, COX5B, PRPS1, NDUFC2, ATP6V1B2, NDUFB7, COX7A1, NDUFB8, NDUFA5, COX6C, UQCRFS1, NDUFA6, COX7C, COX6B1, COX7A2, UMPS, COX4I1, NDUFV3, NDUFS4, ATP6V1E1, ATP6V1G1, ATP6AP1
